Paper: PMC4624281
Source: Rummagene, which extracts columns of genes from supplementary tables. Genes are given as human symbols even where the study used another organism, and not in the table's order.

Column: v1.xml-TABLE_1-RNA-bindingProtein
Genes (7): TRA2B, RBM8A, NOVA2, FMR1, PTBP2, MAGOH, STAU2
